Source: Rummagene, which extracts columns of genes from supplementary tables. Genes are given as human symbols even where the study used another organism, and not in the table's order.

Genes (7): CYP2D6, CYP4F2, DDT, DMGDH, DPEP1, FADS1, GADL1
Column: 41588_2023_Article_1409.pdf-8-Unnamed_7

Genes (14): CADM1, CD82, CDK2AP1, CRYBG1, DENND2B, IL24, KLF6, MMP11, RECK, SDCBP, ST13, ST14, ST18, ST7
Column: 41588_2023_1409_MOESM6_ESM.xlsx-Table_legend-Table_legend
Caption: We performed genome-wide screens for genetic variants significantly associated with levels of **1**  Supplementary Tables 1–23

Genes (282): A4GALT, AACS, ABCA7, ABCB1, ABCC1, ABCC2, ABCC4, ABCG2, ABO, ACAD8, ACADL, ACADM, ACADS, ACADSB, ACOT2, ACOT4, ACOX1, ACSF3, ACSM1, ACSM2A, ACSM2B, ACSM3, ACSM5, ACSM6, ACY1, ACY3, ADH1A, ADHFE1, AFMID, AGA, AGMAT, AGPAT1, AGXT, AGXT2, AKR1A1, AKR1C2, AKR1C4, AKR1D1, AKR7A2, ALDH1L1, ALDH4A1, ALDH7A1, ALDH9A1, ALPL, ANGPTL3, AOC1, AOX1, APOA5, APOC1, APOE, AQP7, ARSA, ASL, ASNS, ASPG, ASRGL1, ATIC, ATP10D, ATP13A4, BAAT, BBOX1, BHMT2, BLMH, BST1, C2, C4orf33, CARNS1, CBS, CCNT2, CDA, CERS4, CES1, CETP, CFAP157, CNDP1, COMT, CPS1, CPT1A, CPT2, CRAT, CTH, CYP11B2, CYP2A6, CYP2C8, CYP2C9, CYP2D6, CYP3A43, CYP3A5, CYP3A7, CYP4A11, CYP4F11, CYP4F2, CYP4V2, DDAH1, DDC, DDT, DECR2, DEGS1, DGLUCY, DHTKD1, DLST, DMGDH, DNAJA4, DNPEP, DPEP1, ECI2, ENOSF1, ERO1A, ETFA, ETFDH, FAAH, FADS1, FADS2, FDPS, FDX1, FMO3, FMO4, FN3K, FOLH1, FOXRED2, FUT2, FUT3, GADL1, GATM, GBA3, GCDH, GCH1, GCKR, GGT1, GLB1L, GLDC, GLS2, GLYATL3, GNMT, GNPNAT1, GNPTAB, GOT2, GSTM1, HACL1, HAL, HAO2, HDAC10, HIBCH, HMGCS2, HOGA1, HPD, HSD17B12, HSD17B14, HSD17B4, HYKK, IDI2, IVD, KCTD8, KMO, KYAT1, KYAT3, KYNU, L2HGDH, LACTB, LCT, LDHA, LIPC, LIPF, LPL, LYPLAL1, LYRM7, MAPK3, MBOAT7, MCCC1, MFSD2A, MPV17L2, MRI1, MYL2, NAALAD2, NAT16, NAT2, NAT8, NFRKB, NIPAL1, NIT2, NQO2, NT5C, NTAN1, NUDT19, NUDT8, OPLAH, PAOX, PAQR9, PCCA, PCMT1, PDLIM5, PECR, PHGDH, PHYHD1, PKD1L2, PKD2L1, PM20D2, PNLIPRP2, PNMT, PNP, PON1, POR, PPDPFL, PRODH, PSPH, PTER, PYCR3, PYROXD2, RMDN1, RNPEP, SARDH, SAT2, SCD5, SGPP1, SHMT1, SIVA1, SLC10A2, SLC13A3, SLC13A5, SLC16A9, SLC17A1, SLC17A2, SLC17A3, SLC17A4, SLC1A4, SLC22A1, SLC22A10, SLC22A16, SLC22A2, SLC22A4, SLC22A5, SLC25A45, SLC25A48, SLC27A2, SLC28A1, SLC28A2, SLC34A1, SLC36A2, SLC39A8, SLC45A4, SLC5A11, SLC5A9, SLC6A12, SLC6A13, SLC6A19, SLC6A20, SLC7A5, SLC7A6, SLC7A9, SLCO1B1, SLCO1B3, SPTLC3, SRD5A2, SRR, SUCLG2, SUGCT, SULT1A1, SULT1A2, SULT2A1, SUSD2, THEM4, TIGAR, TKT, TMEM176B, TMEM229B, TTC38, TYMP, UGT1A4, UGT1A6, UGT2B11, UGT2B15, UGT2B17, UGT2B7, UGT3A1, UMPS, UNC93A, UPB1, XDH, XKR9, ZDHHC19, ZNF675, ZNF680
Column: 41588_2023_1409_MOESM6_ESM.xlsx-ST3-Unnamed_1; 41588_2023_1409_MOESM6_ESM.xlsx-ST6-Unnamed_2; 41588_2023_1409_MOESM6_ESM.xlsx-ST7-Unnamed_1; 41588_2023_1409_MOESM6_ESM.xlsx-ST8-Unnamed_1
Caption: We performed genome-wide screens for genetic variants significantly associated with levels of **1**  Supplementary Tables 1–23

Genes (165): ABCA7, ABCC1, ABCC2, ABCC4, ABCG2, ACAD8, ACADM, ACADS, ACOT2, ACSF3, ACSM2B, ACSM5, ACY1, ACY3, ADH1A, ADHFE1, AFMID, AGA, AGMAT, AGPAT1, AGXT, AGXT2, AKR1A1, ALDH4A1, ALDH7A1, ANGPTL3, AOC1, AOX1, APOA5, APOC1, APOE, ARSA, ASPG, ATP10D, BAAT, BHMT2, BLMH, CERS4, CETP, CFAP157, COMT, CPS1, CPT1A, CPT2, CRAT, CTH, CYP2C8, CYP2C9, CYP2D6, CYP3A5, CYP3A7, CYP4A11, CYP4F2, CYP4V2, DDAH1, DDT, DEGS1, DGLUCY, DMGDH, DPEP1, ECI2, ERO1A, ETFA, ETFDH, FAAH, FADS1, FADS2, FDX1, FMO3, FOLH1, FOXRED2, GADL1, GATM, GBA3, GCDH, GCKR, GGT1, GLS2, GNMT, GNPTAB, GOT2, HDAC10, HOGA1, HPD, HYKK, IVD, KMO, KYAT1, KYAT3, LACTB, LDHA, LIPC, LPL, LYPLAL1, LYRM7, MAPK3, MBOAT7, MCCC1, MFSD2A, NAALAD2, NAT16, NAT2, NAT8, NFRKB, NIPAL1, NIT2, NT5C, NTAN1, OPLAH, PAOX, PAQR9, PCMT1, PHGDH, PHYHD1, PKD1L2, PKD2L1, PM20D2, PPDPFL, PRODH, PSPH, PTER, PYCR3, PYROXD2, RMDN1, RNPEP, SARDH, SAT2, SCD5, SGPP1, SLC10A2, SLC13A3, SLC13A5, SLC16A9, SLC17A1, SLC17A3, SLC1A4, SLC22A1, SLC22A10, SLC22A16, SLC22A4, SLC22A5, SLC25A45, SLC27A2, SLC39A8, SLC6A12, SLC6A13, SLC6A19, SLC7A5, SLC7A6, SLC7A9, SLCO1B1, SPTLC3, SUCLG2, SULT2A1, THEM4, TKT, TMEM176B, TMEM229B, TYMP, UGT1A6, UGT2B17, UGT3A1, UMPS, UNC93A, ZDHHC19
Column: 41588_2023_1409_MOESM6_ESM.xlsx-ST4-Unnamed_1
Caption: We performed genome-wide screens for genetic variants significantly associated with levels of **1**  Supplementary Tables 1–23

Genes (169): A4GALT, AACS, ABCA7, ABCC1, ABCC4, ABO, ACAD8, ACADL, ACADM, ACADS, ACOT2, ACSM2A, ACSM3, ACSM5, ACY1, ADH1A, AFMID, AGA, AGPAT1, AGXT, AGXT2, AKR1A1, AKR1C2, AKR7A2, ALDH4A1, ALDH7A1, ALDH9A1, ALPL, AOC1, AOX1, APOA5, APOC1, APOE, AQP7, ARSA, ASPG, ATP10D, BLMH, BST1, C2, C4orf33, CBS, CDA, CERS4, CES1, CFAP157, CNDP1, COMT, CPS1, CPT1A, CPT2, CTH, CYP2A6, CYP2C8, CYP2D6, CYP3A43, CYP3A5, CYP3A7, CYP4A11, CYP4V2, DDT, DGLUCY, DHTKD1, DMGDH, DNPEP, DPEP1, ENOSF1, ERO1A, FAAH, FADS1, FADS2, FDX1, FMO4, FOLH1, FOXRED2, FUT3, GADL1, GBA3, GCDH, GCKR, GGT1, GLB1L, GLYATL3, GSTM1, HACL1, HAL, HDAC10, HOGA1, HYKK, IDI2, KCTD8, KMO, KYAT1, KYNU, LACTB, LCT, LIPC, LYRM7, MAPK3, MBOAT7, MCCC1, MRI1, MYL2, NAALAD2, NAT8, NIT2, NQO2, NT5C, OPLAH, PAOX, PCCA, PKD1L2, PKD2L1, PM20D2, PNLIPRP2, PNP, PRODH, PTER, PYCR3, PYROXD2, RNPEP, SAT2, SGPP1, SHMT1, SLC10A2, SLC13A3, SLC13A5, SLC16A9, SLC17A1, SLC17A3, SLC1A4, SLC22A1, SLC22A10, SLC22A16, SLC22A2, SLC25A45, SLC28A1, SLC28A2, SLC36A2, SLC39A8, SLC5A9, SLC6A12, SLC6A13, SLC6A19, SLC6A20, SLC7A6, SLC7A9, SLCO1B1, SPTLC3, SRD5A2, SUCLG2, SULT1A1, SULT1A2, SULT2A1, SUSD2, TIGAR, TKT, TMEM229B, TTC38, TYMP, UGT1A4, UGT1A6, UGT2B11, UGT2B15, UGT2B17, UGT3A1, UNC93A, XDH, ZDHHC19
Column: 41588_2023_1409_MOESM6_ESM.xlsx-ST9-Unnamed_1
Caption: We performed genome-wide screens for genetic variants significantly associated with levels of **1**  Supplementary Tables 1–23

Genes (167): ABCA7, ABCC1, ABCC2, ABCC4, ABCG2, ACAD8, ACADL, ACADM, ACADS, ACOT2, ACOT4, ACOX1, ACSF3, ACSM2A, ACSM3, ACSM5, ACY1, ACY3, ADH1A, AFMID, AGA, AGMAT, AGXT2, AKR1A1, AKR1C2, AKR1C4, AKR1D1, AKR7A2, AOC1, AOX1, APOA5, APOC1, ARSA, ASPG, ATP10D, BBOX1, BLMH, BST1, C2, C4orf33, CERS4, COMT, CPS1, CPT1A, CPT2, CRAT, CTH, CYP11B2, CYP2A6, CYP2C8, CYP2C9, CYP2D6, CYP3A5, CYP3A7, CYP4A11, CYP4F2, DDAH1, DDT, DEGS1, DGLUCY, DMGDH, DNPEP, DPEP1, ETFA, ETFDH, FAAH, FADS1, FDPS, FDX1, FMO4, FOLH1, FUT2, FUT3, GADL1, GATM, GBA3, GCDH, GCKR, GGT1, GLDC, GLS2, GOT2, GSTM1, HAL, HAO2, HDAC10, HIBCH, HPD, HSD17B12, IVD, KMO, KYAT1, KYAT3, KYNU, LCT, LDHA, LIPC, MBOAT7, MCCC1, MFSD2A, MRI1, MYL2, NAALAD2, NAT2, NAT8, NQO2, NT5C, OPLAH, PAOX, PCMT1, PHYHD1, PKD1L2, PKD2L1, PM20D2, PNMT, PRODH, PTER, PYCR3, PYROXD2, RMDN1, RNPEP, SAT2, SCD5, SGPP1, SLC13A3, SLC16A9, SLC17A1, SLC17A3, SLC17A4, SLC1A4, SLC22A1, SLC22A10, SLC22A16, SLC22A4, SLC22A5, SLC25A45, SLC28A2, SLC39A8, SLC6A12, SLC6A13, SLC6A19, SLC6A20, SLC7A5, SLC7A6, SLC7A9, SLCO1B1, SLCO1B3, SPTLC3, SRD5A2, SUCLG2, SULT1A1, SULT1A2, SULT2A1, SUSD2, THEM4, TMEM176B, TMEM229B, TTC38, TYMP, UGT1A6, UGT2B11, UGT2B15, UGT2B17, UGT2B7, UGT3A1, UNC93A, XDH
Column: 41588_2023_1409_MOESM6_ESM.xlsx-ST10-Unnamed_7
Caption: We performed genome-wide screens for genetic variants significantly associated with levels of **1**  Supplementary Tables 1–23

Genes (168): ABCA7, ABCC1, ABCC2, ABCC4, ABCG2, ACAD8, ACADL, ACADM, ACADS, ACOT2, ACOT4, ACOX1, ACSF3, ACSM2A, ACSM3, ACSM5, ACY1, ACY3, ADH1A, AFMID, AGA, AGMAT, AGXT2, AKR1A1, AKR1C2, AKR1C4, AKR1D1, AKR7A2, AOC1, AOX1, APOA5, APOC1, ARSA, ASPG, ATP10D, BBOX1, BLMH, BST1, C2, C4orf33, CERS4, COMT, CPS1, CPT1A, CPT2, CRAT, CTH, CYP11B2, CYP2A6, CYP2C8, CYP2C9, CYP2D6, CYP3A5, CYP3A7, CYP4A11, CYP4F2, DDAH1, DDT, DEGS1, DGLUCY, DMGDH, DNPEP, DPEP1, ETFA, ETFDH, FAAH, FADS1, FDPS, FDX1, FMO4, FOLH1, FUT2, FUT3, GADL1, GATM, GBA3, GCDH, GCKR, GGT1, GLDC, GLS2, GOT2, GSTM1, HAL, HAO2, HDAC10, HIBCH, HPD, HSD17B12, IVD, KMO, KYAT1, KYAT3, KYNU, LCT, LDHA, LIPC, MBOAT7, MCCC1, MFSD2A, MRI1, MYL2, NAALAD2, NAT2, NAT8, NQO2, NT5C, OPLAH, PAOX, PCMT1, PHYHD1, PKD1L2, PKD2L1, PM20D2, PNMT, PRODH, PTER, PYCR3, PYROXD2, RMDN1, RNPEP, SAT2, SCD5, SGPP1, SLC13A3, SLC16A9, SLC17A1, SLC17A2, SLC17A3, SLC17A4, SLC1A4, SLC22A1, SLC22A10, SLC22A16, SLC22A4, SLC22A5, SLC25A45, SLC28A2, SLC39A8, SLC6A12, SLC6A13, SLC6A19, SLC6A20, SLC7A5, SLC7A6, SLC7A9, SLCO1B1, SLCO1B3, SPTLC3, SRD5A2, SUCLG2, SULT1A1, SULT1A2, SULT2A1, SUSD2, THEM4, TMEM176B, TMEM229B, TTC38, TYMP, UGT1A6, UGT2B11, UGT2B15, UGT2B17, UGT2B7, UGT3A1, UNC93A, XDH
Column: 41588_2023_1409_MOESM6_ESM.xlsx-ST10-Unnamed_14
Caption: We performed genome-wide screens for genetic variants significantly associated with levels of **1**  Supplementary Tables 1–23

Genes (280): A4GALT, AACS, ABCA7, ABCB1, ABCC1, ABCC2, ABCC4, ABCG2, ABO, ACAD8, ACADL, ACADM, ACADS, ACADSB, ACOT2, ACOT4, ACOX1, ACSF3, ACSM1, ACSM2A, ACSM2B, ACSM3, ACSM5, ACSM6, ACY1, ACY3, ADH1A, ADHFE1, AFMID, AGA, AGMAT, AGPAT1, AGXT, AGXT2, AKR1A1, AKR1C2, AKR1C4, AKR1D1, AKR7A2, ALDH1L1, ALDH4A1, ALDH7A1, ALDH9A1, ALPL, ANGPTL3, AOC1, AOX1, APOA5, APOC1, APOE, AQP7, ARSA, ASL, ASNS, ASPG, ASRGL1, ATIC, ATP10D, ATP13A4, BAAT, BBOX1, BHMT2, BLMH, BST1, C2, C4orf33, CARNS1, CBS, CCNT2, CDA, CERS4, CES1, CETP, CFAP157, CNDP1, COMT, CPS1, CPT1A, CPT2, CRAT, CTH, CYP11B2, CYP2A6, CYP2C8, CYP2C9, CYP2D6, CYP3A43, CYP3A5, CYP3A7, CYP4A11, CYP4F11, CYP4F2, CYP4V2, DDAH1, DDC, DDT, DECR2, DEGS1, DGLUCY, DHTKD1, DLST, DMGDH, DNAJA4, DNPEP, DPEP1, ECI2, ENOSF1, ERO1A, ETFA, ETFDH, FAAH, FADS1, FADS2, FDPS, FDX1, FMO3, FMO4, FN3K, FOLH1, FOXRED2, FUT2, FUT3, GADL1, GATM, GBA3, GCDH, GCH1, GCKR, GGT1, GLB1L, GLDC, GLS2, GLYATL3, GNMT, GNPNAT1, GNPTAB, GOT2, GSTM1, HACL1, HAL, HAO2, HDAC10, HIBCH, HMGCS2, HOGA1, HPD, HSD17B12, HSD17B14, HSD17B4, HYKK, IDI2, IVD, KCTD8, KMO, KYAT1, KYAT3, KYNU, L2HGDH, LACTB, LCT, LDHA, LIPC, LIPF, LPL, LYPLAL1, LYRM7, MAPK3, MBOAT7, MCCC1, MPV17L2, MRI1, MYL2, NAALAD2, NAT16, NAT2, NAT8, NFRKB, NIT2, NQO2, NT5C, NTAN1, NUDT19, NUDT8, OPLAH, PAOX, PAQR9, PCCA, PCMT1, PDLIM5, PECR, PHGDH, PHYHD1, PKD1L2, PKD2L1, PM20D2, PNLIPRP2, PNMT, PNP, PON1, POR, PPDPFL, PRODH, PSPH, PTER, PYCR3, PYROXD2, RMDN1, RNPEP, SARDH, SAT2, SCD5, SGPP1, SHMT1, SIVA1, SLC10A2, SLC13A3, SLC13A5, SLC16A9, SLC17A1, SLC17A2, SLC17A3, SLC17A4, SLC1A4, SLC22A1, SLC22A10, SLC22A16, SLC22A2, SLC22A4, SLC22A5, SLC25A45, SLC25A48, SLC27A2, SLC28A1, SLC28A2, SLC34A1, SLC36A2, SLC39A8, SLC45A4, SLC5A11, SLC5A9, SLC6A12, SLC6A13, SLC6A19, SLC6A20, SLC7A5, SLC7A6, SLC7A9, SLCO1B1, SLCO1B3, SPTLC3, SRD5A2, SRR, SUCLG2, SUGCT, SULT1A1, SULT1A2, SULT2A1, SUSD2, THEM4, TIGAR, TKT, TMEM176B, TMEM229B, TTC38, TYMP, UGT1A4, UGT1A6, UGT2B11, UGT2B15, UGT2B17, UGT2B7, UGT3A1, UMPS, UNC93A, UPB1, XDH, XKR9, ZDHHC19, ZNF675, ZNF680
Column: 41588_2023_1409_MOESM6_ESM.xlsx-ST11-Unnamed_1; 41588_2023_1409_MOESM6_ESM.xlsx-ST12-Supplementary_Table_12_Most_likely_causal_genes
Caption: We performed genome-wide screens for genetic variants significantly associated with levels of **1**  Supplementary Tables 1–23

Genes (204): A4GALT, AACS, ABCA7, ABCB1, ABCC1, ABCC2, ABCC4, ABCG2, ABO, ACAD8, ACADL, ACADM, ACADS, ACADSB, ACOT2, ACOT4, ACSF3, ACSM2A, ACSM2B, ACSM3, ACSM5, ACSM6, ACY3, ADH1A, ADHFE1, AFMID, AGMAT, AGPAT1, AGXT, AKR1C2, AKR1C4, AKR1D1, ALDH1L1, ALDH4A1, ALDH7A1, ALPL, ANGPTL3, AOC1, AOX1, APOA5, APOC1, APOE, ARSA, ASL, ASNS, BAAT, BHMT2, BLMH, CARNS1, CBS, CDA, CERS4, CES1, CETP, CNDP1, COMT, CPS1, CPT1A, CPT2, CRAT, CTH, CYP11B2, CYP2A6, CYP2C8, CYP2C9, CYP2D6, CYP3A43, CYP3A5, CYP3A7, CYP4A11, CYP4F11, CYP4F2, CYP4V2, DDAH1, DDC, DDT, DECR2, DEGS1, DGLUCY, DHTKD1, DLST, DMGDH, DPEP1, ENOSF1, ETFA, FAAH, FADS1, FADS2, FDPS, FDX1, FMO4, FN3K, FOLH1, FOXRED2, FUT2, FUT3, GADL1, GATM, GBA3, GCDH, GCH1, GCKR, GGT1, GLDC, GLS2, GNMT, GNPNAT1, GOT2, GSTM1, HACL1, HAL, HDAC10, HOGA1, HSD17B12, HSD17B14, HSD17B4, IDI2, IVD, KCTD8, KMO, KYAT1, KYAT3, LACTB, LCT, LDHA, LIPC, LIPF, LPL, MBOAT7, MCCC1, NAALAD2, NAT16, NAT2, NAT8, NQO2, NT5C, NTAN1, NUDT8, OPLAH, PAQR9, PDLIM5, PECR, PHGDH, PKD2L1, PNLIPRP2, PNMT, PNP, POR, PPDPFL, PRODH, PSPH, PTER, RMDN1, SARDH, SCD5, SGPP1, SHMT1, SLC10A2, SLC13A5, SLC16A9, SLC17A1, SLC17A2, SLC17A3, SLC17A4, SLC1A4, SLC22A1, SLC22A10, SLC22A16, SLC22A2, SLC22A4, SLC22A5, SLC25A45, SLC34A1, SLC36A2, SLC39A8, SLC5A11, SLC5A9, SLC6A13, SLC7A6, SLC7A9, SLCO1B1, SLCO1B3, SPTLC3, SRD5A2, SRR, SUCLG2, SUGCT, SULT1A2, SULT2A1, SUSD2, THEM4, TIGAR, TKT, TMEM176B, TTC38, UGT1A4, UGT1A6, UGT2B15, UGT2B17, UGT2B7, UGT3A1, UPB1, XDH, ZNF680
Column: 41588_2023_1409_MOESM6_ESM.xlsx-ST13-Unnamed_4
Caption: We performed genome-wide screens for genetic variants significantly associated with levels of **1**  Supplementary Tables 1–23

Genes (115): ABCA7, ABCB1, ABCC1, ABCC2, ABCG2, ACOT4, ACOX1, ACSM2A, ACSM2B, ACSM3, ACSM5, ADH1A, AFMID, AGMAT, AGXT2, AKR1C2, AKR1C4, AKR1D1, ALDH1L1, ALPL, ANGPTL3, APOA5, APOC1, APOE, ARSA, BHMT2, C2, CARNS1, CETP, CFAP157, CPS1, CYP11B2, CYP2C8, CYP2C9, CYP3A5, CYP4F2, DHTKD1, DNAJA4, DPEP1, ERO1A, FDPS, FDX1, FN3K, FOLH1, FUT2, GATM, GCDH, GCKR, GGT1, GLB1L, GLDC, GLS2, GNPTAB, HAL, HMGCS2, HOGA1, HSD17B14, HYKK, IDI2, KYNU, LACTB, LIPC, LPL, LYRM7, MBOAT7, MRI1, NAALAD2, NAT16, NAT2, NAT8, NFRKB, NIT2, NUDT19, PCMT1, PDLIM5, PHGDH, PNP, PON1, POR, PPDPFL, PTER, PYROXD2, SARDH, SGPP1, SLC10A2, SLC13A5, SLC17A1, SLC17A2, SLC17A4, SLC1A4, SLC22A2, SLC22A4, SLC22A5, SLC27A2, SLC28A1, SLC34A1, SLC36A2, SLC39A8, SLC45A4, SLC5A11, SLC6A12, SLC6A19, SLC7A9, SLCO1B1, SLCO1B3, SULT2A1, TMEM229B, TYMP, UGT1A4, UGT1A6, UGT2B11, UPB1, XDH, XKR9, ZNF680
Column: 41588_2023_1409_MOESM6_ESM.xlsx-ST15-Supplementary_Table_15_Gene-based_associations_in_whole-exome_sequencing_data_from_the_UK_Biobank
Caption: We performed genome-wide screens for genetic variants significantly associated with levels of **1**  Supplementary Tables 1–23

Genes (40): ABCC1, ABCG2, ACADL, ACADS, ACSF3, ADH1A, AFMID, AKR1A1, AOC1, APOE, CPS1, CPT1A, CYP4F2, DMGDH, DNPEP, DPEP1, FDPS, FMO4, HDAC10, HSD17B14, HYKK, IDI2, KYAT3, OPLAH, POR, PYROXD2, SAT2, SLC10A2, SLC17A1, SLC22A1, SLC22A16, SLC25A45, SLC39A8, SLC6A20, SLCO1B1, SRD5A2, SUCLG2, UGT1A4, UGT2B15, UGT3A1
Column: 41588_2023_1409_MOESM6_ESM.xlsx-ST16-Unnamed_1
Caption: We performed genome-wide screens for genetic variants significantly associated with levels of **1**  Supplementary Tables 1–23

Genes (17): ABCC1, AKR1C2, CCNT2, CRAT, CYP2C8, CYP4A11, FMO4, FUT2, GATM, LCT, PYCR3, SGPP1, SLC13A5, SLC17A2, SLC22A5, SLC28A2, SLC6A20
Column: 41588_2023_1409_MOESM6_ESM.xlsx-ST21-Unnamed_3
Caption: We performed genome-wide screens for genetic variants significantly associated with levels of **1**  Supplementary Tables 1–23

Genes (25): ABO, AKR1A1, APOA5, APOC1, APOE, CYP3A7, DNAJA4, FUT2, FUT3, GCKR, GNMT, GNPNAT1, GNPTAB, GSTM1, KYAT3, LCT, LIPF, NT5C, PON1, SAT2, SLC22A5, SULT2A1, UGT1A6, UGT2B17, ZDHHC19
Column: 41588_2023_1409_MOESM6_ESM.xlsx-ST22-Unnamed_4
Caption: We performed genome-wide screens for genetic variants significantly associated with levels of **1**  Supplementary Tables 1–23

Genes (164): ACBD7, ADAM11, ADGRF1, ADGRF5, AKR1A1, AKT2, ALPI, ANGPTL1, ANXA9, APBB2, APOA5, APOB, APOE, ARSK, B3GNT2, B4GALT1, B4GALT2, BCAM, BPIFB1, C14orf93, C1GALT1C1, C1QTNF5, C1orf56, CA5A, CCL15, CCL25, CD200, CD200R1L, CD209, CD79A, CDC25B, CDHR5, CDY1, CEP57, CHST11, CHST15, CKAP2, CLIC5, COLEC10, CREG1, CRYZL1, CSDC2, CSNK1D, CTSA, CTSF, CTSZ, CUZD1, DCP1A, DEFB119, DHFR, DNAJA4, DPEP2, DSG2, EMC4, ENG, ENTPD6, F3, F8, FAM174A, FAM177A1, FAM20A, FAM20B, FAM3B, FAM3D, FGF19, FLT4, FUT3, GALNT1, GCKR, GEM, GGH, GLCE, GNAI3, GNMT, GNPNAT1, GNS, GOLM1, GRB7, GSTM1, GXYLT1, HBQ1, HDAC8, ICAM1, ICAM2, ICAM4, ICAM5, IDUA, IFNG, IGF1R, IL22RA1, IL3RA, IL6ST, INSR, ISLR2, JAG1, KDR, KIN, KMT2C, KRTDAP, KYAT3, L1CAM, LAMTOR3, LCT, LIFR, LILRA4, LILRB4, LOC102724197, LRP1B, MAN1A2, MBL2, MET, MILR1, MOCS3, NAAA, NEURL4, NHLRC3, NPTX2, NR1D2, NRBP1, NT5C, NXPH3, PCDHB10, PLA2G12B, PRCP, PRKG1, PSG5, PSMD5, PSME1, PTK6, QSOX2, RAB14, RAD51D, RDH16, RFNG, RGMA, RND1, RNF122, RNF8, S100A13, SAT2, SECTM1, SELE, SELENOS, SELP, SLC41A2, SLC5A8, SMPDL3A, SRXN1, STAR, STX10, SULT2A1, SURF1, TCN1, TEX29, THSD1, TNS4, TOM1L1, TP53I11, TPST2, TUFT1, UBE2G2, UGT1A6, VPS29, VRK1
Column: 41588_2023_1409_MOESM6_ESM.xlsx-ST22-Unnamed_11
Caption: We performed genome-wide screens for genetic variants significantly associated with levels of **1**  Supplementary Tables 1–23

Paper: PMC10260405
